Paper: PMC3181828
Gene lists read by software from the paper's tables and supplementary files (Rummagene). Names were converted to human gene symbols, whatever the organism studied; row order is not kept.

Column: boc1030499.nxml--Gene_name
Caption: subjected to in-gel trypsin digestion. This proteomic approach allowed the identification of 105 proteins (**Table 1**)  List of identified (by LC-MS/MS) proteins associated with cytosolic lipid droplets isolated from Caco-2/TC7 cellsCaco-2/TC7 cells were cultured on semi-permeable filters for 3 weeks for differentiation and then supplied with lipid micelles for 24 h. Cell homogenates were centrifuged for 10 min at 1000 g and the supernatant was fractionated on a sucrose gradient. The top fraction, containing the cytosolic lipid droplets, was analysed by LC-MS/MS for protein identification. Proteins were identified with at least two unique peptides. A Mascot search was performed allowing 1 ‘max. missed cleavage’, 20 p.p.m. ‘peptides mass tolerance’, 0.3 ‘fragment mass tolerance’ and against Homo sapiens taxonomy (20401 sequences). Mascot search results were filtered by P=0.01 and false discovery rate below 1.6%. The proteins were identified in at least two out of three independent experiments. The proteins already reported in mammalian CLD proteome are indicated (a, reported in the recent review of Hodges and Wu, 2010; b, Moessinger et al., 2011). Proteins are grouped by function or localization and, inside a group, proteins are ranked by decreasing emPAILipid metabolismPLIN proteinsPLIN2PLIN3Fatty acid metabolismACSL3ACSL4Acylglycerol metabolismMGLLABHD5PNPLA2Phospholipid metabolismPCYT1ALPCAT2Sterol metabolismHSD17B11LSSCYB5R3NSDHLEPHX1HSD3B1DHRS3DHCR7HSD17B7Lipoprotein metabolismAPOA4P4HBMTTPAPOEOther lipidic metabolismFAF2RDH10DHRS1ECHS1SGPL1TRAFFICRAB7ARAB1ARAB5CRAB10RAB25RAB11ARAB15RAB6ARAB33BER (endoplasmic reticulum)ER lumenHSPA5PDIA3CALRHSP90BPDIA6ERO1LPDIA4SERPINHERP44CALUPORPLOD2UBXN4ERP29LRPAP1ER membrane, integral proteinCANXAUP1RPN1UGT1A6DDOSTRTN4LRRC59UnknownPRKCSHMitochondriaAIFM2ATP5BHSPA9MDH2HSPD1LysosomePCYOX1GNSCytosolcytoskeletonTUBB2CTUBBTUBB2AACTBTUBA1BACTN4ANXA2ANXA4ELMOD2SLC9A3R1SEPT2Carbohydrate metabolismTPI1PGK1ENO1ALDOAGPIGAPDHCytosolic chaperonesHSPA8HSPA1AHSPA6HSP90AB1Other function in cytoplasmCKBLGALS3GSTP1GSTA1NDRG1TRIOMiscellaneousMETTL7BMETTL7ASCCPDHATP1B1 PCDH17GPA33C2orf43GANABATP1A1EEF1A1KPNB1CLIC1
Genes (101): PDIA3, PGK1, HSPD1, HSPA9, RAB11A, RTN4, NHERF1, UGT1A6, APOA4, ACTN4, RAB6A, RAB1A, PLOD2, TUBB2A, CALR, CDH17, PRKCSH, HSPA5, LSS, PCYOX1, TUBB4B, HSPA6, GANAB, ELMOD2, RAB7A, GSTP1, RAB25, PLIN3, CKB, POR, LPCAT2, TMT1B, DHCR7, GSTA1, DHRS1, TUBB, MTTP, EPHX1, PDIA4, RAB15, DHRS3, PLIN2, CLIC1, GAPDH, RAB5C, HSP90AB1, CYB5R3, ERP29, TPI1, HSD17B7, AUP1, UBXN4, LGALS3, ANXA4, FAF2, ACSL4, RDH10, CALU, HSPA8, ATP5F1B, NDRG1, ATP1A1, GPA33, NSDHL, HSD3B1, ECHS1, HSPA1A, LRRC59, ERO1A, PNPLA2, APOE, GPI, RAB33B, PCYT1A, DDOST, AIFM2, TRIO, ERP44, KPNB1, LDAH, LRPAP1, RAB10, SGPL1, ACTB, MDH2, SCCPDH, ENO1, ABHD5, TMT1A, ACSL3, TUBA1B, CANX, HSD17B11, ALDOA, EEF1A1, MGLL, PDIA6, ANXA2, P4HB, GNS, RPN1
